Paper: PMC12057933
Gene lists read by software from the paper's tables and supplementary files (Rummagene). Names were converted to human gene symbols, whatever the organism studied; row order is not kept.

Column: pone.0315119.s004.xlsx-6h-GeneSymbol
Genes (315): AARS1, ABCD3, ABHD3, AGO4, AHSA1, ALKBH3, ALS2, APBA3, APOL6, ARL17B, ARL4A, ARMCX4, ARMH3, ARMS2, ARSD, ARSJ, ATF7, ATF7IP2, ATG4C, ATP2A2, ATP6V1E2, ATPSCKMT, ATXN7L1, AUNIP, BAD, BANP, BCO2, BDH1, BET1, BRICD5, C19orf25, C1orf52, CABLES2, CACYBP, CAP2, CARD8, CARD9, CCT5, CCT6B, CDADC1, CDH15, CDK2AP2, CDKN1C, CFAP251, CFAP45, CFAP53, CGGBP1, CHAF1B, CHN2, CHORDC1, CHRAC1, CIRBP, CLEC18B, CNGB1, CNNM2, CNPY2, CNTLN, CORO1A, CREB3L4, CRELD1, CRELD2, CRYZ, CSTF3, CTU1, CXorf38, CYBRD1, DDHD2, DDIT3, DERL2, DMAC2L, DNAJA1, DNAJA4, DNAJB1, DNAJB11, DNAJB6, DNAJB9, DNAJC3, DPRX, EARS2, EIF2AK3, EIF4A2, ENC1, ENDOV, ERO1B, ERP44, ETNK1, F2, F2RL2, F3, FAAP20, FAM124B, FAM3C, FBXO36, FIGNL2, FKBP4, FZD2, GAGE2B, GATA3, GCFC2, GCNA, GIN1, GJC2, GLS, GLYCTK, GON4L, GPSM1, GSDMB, H1-10, H2AC6, H2BC18, H2BC21, HBEGF, HDX, HELLS, HERC4, HNRNPDL, HPDL, HSD17B7, HSP90AA1, HSP90AB1, HSP90B1, HSPA1A, HSPA1B, HSPA1L, HSPA4L, HSPA5, HSPA8, HSPD1, HSPE1, HSPH1, HYOU1, ICA1L, IDI1, IFNAR1, IGLL1, IL16, ING3, INTS3, IQCN, ISOC2, KATNAL2, KCNJ14, KCNRG, KCTD3, KDM4C, KDM4D, KIAA0040, KIF13A, KLHL7, KMT5B, LARP1B, LAT2, LPAR2, LRP3, LRRC70, LYG1, LYPD8, LYRM9, LZIC, MAN1A2, MAN1C1, MANF, MAP3K8, MBLAC1, MED23, MFSD8, MIA, MMP10, MSL3, MSMO1, MYOM2, MYRIP, N4BP2L2, NAA38, NEDD4L, NEDD9, NEK10, NINL, OMA1, OPRL1, OSCP1, P4HA1, P4HA2, PAIP1, PARP9, PCNX4, PDE4DIP, PDIA4, PDIA6, PDK1, PDXK, PDZD2, PEX6, PHC1, PHF10, PHF14, PIGL, PIK3CB, PIM2, PJA2, PLA2G10, PLAC8L1, PLEKHG5, PLGLB1, PMM2, PNLDC1, PPID, PPIL1, PPP1R21, PPP1R3F, PRDM2, PRKACB, PRKCZ, PRRT3, PTCD2, PTGES3, PTP4A3, QRICH2, RAB9B, RAD18, RAD52, REEP1, REP15, REPS2, RIMBP3, RNF126, RNF207, RSRP1, SAMD13, SAP18, SAP25, SAP30L, SAXO6, SDF2L1, SEC14L2, SEC23B, SEC63, SEL1L, SELENOK, SELPLG, SERPINB9, SETD7, SIRT4, SLC33A1, SLC35B3, SLC35D4, SLC35E3, SLC35F5, SLC39A14, SLF2, SLFN11, SMIM7, SNX8, SOCS2, SPIRE2, SPMIP6, SPOCD1, SRSF10, STARD4, STIP1, STON1-GTF2A1L, STOX2, SYVN1, TCAF2, TCP10L, TDRD6, TES, TG, THAP2, THAP3, TIGAR, TIMM13, TIMM23B, TLR1, TMED7-TICAM2, TMEM116, TMEM41B, TMEM50B, TMOD4, TRIM13, TRIM5, TXNRD3, UBE2E3, UBE3B, UBFD1, UGDH, UQCRB, USB1, USP46, VMAC, WDFY3, WIPF1, WSB1, WSCD1, WWP2, ZBED11, ZBED8, ZBTB1, ZBTB24, ZCCHC2, ZCWPW1, ZDHHC11, ZGLP1, ZNF280D, ZNF285, ZNF397, ZNF404, ZNF497, ZNF630, ZNF655, ZNF75D, ZNF862, ZRSR2, ZSCAN2, ZSCAN31

Column: pone.0315119.s004.xlsx-12h-GeneSymbol
Genes (445): AANAT, ABCA10, ABCC5, ABCD3, ACADS, ACADSB, ACCS, ACOT1, ACP2, ACR, ADAD2, ADAMTSL2, ADORA2A, AHNAK, AK3, AK4, AKAP7, ALKBH3, ALS2, AMDHD2, ANKRD18B, ANKRD24, ANO7, ANTXR1, APOBEC3B, ARFGEF3, ARHGAP11A, ARHGEF9, ARMS2, ARPC5, ARSD, ASF1B, ASMTL, ATAD5, ATF7, ATF7IP2, ATXN7L1, AUNIP, AURKB, B9D1, BAD, BCKDHB, BDH1, BEND7, BET1, BGLAP, BHLHE41, BORCS8, BTN3A1, C16orf86, C17orf67, C21orf58, C2CD3, CA5B, CAPN11, CARD8, CAVIN3, CBLN2, CCDC71, CCNH, CCNL2, CCR10, CCT6B, CD163L1, CDCA7, CDH4, CEACAM1, CELA3A, CELA3B, CENPI, CENPP, CEP128, CEP85L, CFAP46, CFAP57, CHAF1B, CHCHD7, CHM, CHMP6, CHORDC1, CHRAC1, CIRBP, CKAP2L, CLBA1, CLEC18B, CLEC1B, CLEC3B, CLN6, CLYBL, CNNM2, CNPY2, COL7A1, COX11, COX8C, CRELD1, CRELD2, CRHBP, CROT, CRYL1, CTNNBIP1, CTSZ, CTU1, CUL9, CXCL12, CYB5R5, DCAF1, DCAF16, DDHD2, DEAF1, DENND4C, DEPDC5, DHRS11, DHRS12, DIAPH3, DMAC2L, DNAH2, DNAJB11, DNAJB6, DNASE1, DNPH1, DPRX, DRD4, DTL, EID3, EIF4A2, ELAPOR1, ENKUR, ERCC2, ERP27, ETNK1, EXOC7, EXOSC9, F2, F2R, F2RL2, FAM209A, FANCA, FANK1, FBXL20, FBXO36, FBXW9, FEN1, FERMT3, FGFBP3, FITM2, FKBP4, FTSJ1, FUNDC2, FUOM, GAGE2B, GANC, GAREM2, GBP5, GCC2, GCFC2, GCNA, GGACT, GINS4, GJC2, GJD3, GK5, GLS, GLYCTK, GON4L, GPC5, H1-3, H2AC25, H2AC6, H2BC12, H2BC13, H2BC14, H2BC21, H2BC5, H2BC9, H4C1, H4C8, H6PD, HACD1, HDX, HEATR5A, HELLS, HERC4, HERC6, HGFAC, HLCS, HNRNPLL, HOXB4, HPDL, HSD17B8, HSP90AA1, HSP90B1, HSPA1A, HSPA1B, HSPE1, HSPH1, HYKK, HYOU1, IDNK, IFNAR1, IL17RC, IL4I1, ILF3, IVD, KAT2A, KDM4C, KDM4D, KIF11, KIF20B, KIF22, KIF9, KLHDC8A, KLHDC9, KLHL7, KLRG1, KMT5B, KREMEN1, LARP6, LAT2, LCOR, LCP1, LLGL2, LMAN2L, LMO1, LONRF3, LRRC56, LRRC70, LRTOMT, LSMEM1, LSR, LYG1, LYPLAL1, LYRM9, MAP3K8, MBLAC1, MED23, METAP2, MEX3B, MICAL2, MKNK2, MMAB, MORN3, MOV10L1, MSH5, MSTO1, MT1F, MT1M, MXI1, MYO5B, NASP, NAT14, NAT8, NAV1, NCR3LG1, NEIL3, NEK10, NLGN1, NLRP12, NOL4L, NOX4, NRP2, NSFL1C, NT5C, NUDCD3, NUDT3, OLA1, OPLAH, OSCP1, P2RX5, P2RY6, P4HA1, P4HA2, PAIP1, PAQR6, PARL, PCGF5, PCM1, PDCD1LG2, PDE4DIP, PDIA4, PDK1, PDLIM5, PDS5A, PEX11G, PEX6, PGBD2, PHF14, PIGL, PIGQ, PIGZ, PIK3CG, PIP4K2B, PLA2G10, PLAAT1, PLIN2, PMF1, PMF1-BGLAP, PMM2, PNLDC1, PNMA8A, PNPLA4, PNPT1, POLA2, POLE2, POLR2E, PRDM2, PRG2, PRIM1, PRIM2, PRKACB, PRKAR1A, PRMT3, PRR22, PRR29, PRRT3, PSPC1, PTK2B, PTP4A3, PYCR3, RAB11FIP1, RAB42, RANBP17, RBBP9, RBM3, RBM4, RBM43, RCC1, RECK, REEP6, RENBP, REP15, RFC3, RGPD5, RGS17, RIMBP3, RIOK2, RNF126, RNF207, RPP30, RRM2, RRP15, RSRP1, RTEL1, SAPCD1, SCAMP5, SCRN2, SEC14L2, SELENOP, SELPLG, SEMA4F, SERPINB9, SETD7, SFXN2, SHCBP1, SIGLEC14, SIRAL2, SLC25A12, SLC25A26, SLC2A9, SLC35F5, SLC36A4, SLC37A4, SLC5A3, SLC68A1, SLC7A14, SMC1A, SMIM7, SNX8, SPEF2, SPG7, SPOCD1, SPTLC1, SRSF10, SSH2, SSPN, ST3GAL3, STK38L, STON1-GTF2A1L, SULT1E1, SYNCRIP, SYNGR1, TASP1, TCAP, TCF25, TDRD6, TEDC2, TENT5C, TGFB3, THAP3, THEM4, TIMM13, TIMM23B, TLCD1, TLE4, TLR1, TLR2, TMEM106A, TMEM128, TMEM129, TMEM140, TMEM164, TMOD2, TMTC1, TPR, TRIM6, TRIP13, TROAP, TTC12, TTC32, TTLL5, TUBGCP5, TXNRD2, TXNRD3, UBE2E3, UBE2J1, UBE3B, UBFD1, ULK2, UNC93B1, UQCC5, USB1, VASN, VMAC, VWA8, WDR33, WDR35, WDR90, WIPF1, YTHDC1, ZBTB24, ZCCHC2, ZCCHC7, ZCWPW1, ZDHHC8, ZKSCAN7, ZMYM3, ZNF469, ZNF580, ZNF630, ZNF655, ZNF684, ZNF7, ZNF789, ZNF865, ZNRD2, ZRSR2

Column: pone.0315119.s004.xlsx-24h-GeneSymbol
Genes (407): ABCA6, ABCD3, ACADS, ACCS, ADORA2A, AHNAK, AHSA1, AKAP7, ALDH7A1, ALKBH3, ANGPT1, APOBEC3B, ARHGAP21, ARHGAP28, ARHGEF9, ARMS2, ARPC5, ARSD, ASF1B, ASMTL, ASPM, ATF7IP2, ATXN7L1, AUNIP, AURKB, B9D1, BAD, BANP, BCKDHB, BET1, BGLAP, BIRC5, BTBD16, BUB1, BUB1B, C16orf86, C17orf67, C19orf53, C5orf34, CA8, CABYR, CAPN11, CAPN15, CARD8, CARD9, CAVIN3, CCDC150, CCDC178, CCDC88C, CCL14, CCNA2, CCT6B, CDC25C, CDC45, CDCA2, CDCA5, CDCA8, CDH4, CDKN3, CDT1, CDYL2, CEACAM1, CENPA, CENPE, CENPH, CENPI, CENPM, CENPP, CENPU, CEP128, CHAF1B, CHM, CHORDC1, CIMAP1B, CIRBP, CIT, CKAP2L, CLBA1, CLEC18B, CLEC1B, CLN6, CLYBL, COL7A1, COMMD4, COX8C, CRELD1, CRYL1, CTNNBIP1, CTU1, CX3CL1, CXADR, CYB5R5, DCAF16, DEAF1, DEPDC1B, DHRS11, DIAPH3, DISP2, DLGAP5, DMAC2L, DNAH11, DNAH2, DNAJB1, DNAJB6, DNPH1, DOCK9, DRC11, DRC2, DTL, DYNC1I1, E2F8, EIF4A2, ENKUR, ERP27, ESCO2, EXOSC9, F2, F2RL2, FAAP20, FAAP24, FAM167B, FAM222A, FANCD2, FANCI, FKBP4, FLCN, FMO5, FUOM, GAGE2B, GBP5, GCFC2, GCNA, GGACT, GINS4, GJC2, GK3, GLS, GLYCTK, GNB1L, GPC5, GRAMD1A, GSDMB, GSTZ1, GTSE1, H1-1, H1-3, H1-4, H1-5, H2AC11, H2AC13, H2AC17, H2AC19, H2AC25, H2AC6, H2AC7, H2AC8, H2BC11, H2BC12, H2BC13, H2BC14, H2BC17, H2BC21, H2BC5, H2BC9, H3C15, H4C8, H6PD, HASPIN, HELLS, HJURP, HLA-F, HMGB3, HMMR, HNRNPLL, HPDL, HSD17B8, HSP90AA1, HSP90B1, HSPA1A, HSPA1B, HSPA1L, HSPH1, HTR2B, HYKK, IFI44, IFI44L, IFNAR1, IGLL1, IL3RA, ING3, IQGAP3, IRF6, ITGB3BP, ITGB8, ITPRIP, IVD, KAT2A, KDM4D, KIF11, KIF14, KIF18A, KIF20B, KIF22, KIF23, KIF24, KIF2C, KIF4A, KIF9, KIFC1, KLHDC9, KLHL3, KLHL7, KREMEN1, KRTAP3-3, LARP6, LCOR, LEPR, LHPP, LKAAEAR1, LLGL2, LMAN2L, LRP11, LRP3, LRRC56, LRRC70, LSMEM1, LYG1, LYRM9, MED23, MIA, MINDY4, MKI67, MMP10, MND1, MOV10L1, MROH7, MSMB, MSR1, MT1E, MT1F, MT1M, MT1X, MUC1, MYBL2, MYO5B, MYO5C, MYRIP, NAA38, NAT14, NDC80, NEK10, NLRP12, NOL4L, NSFL1C, NUDCD3, NUDT3, OMA1, OPLAH, OPN3, OSCP1, OSGEP, P4HA1, P4HA2, PAIP1, PBK, PCGF5, PDE4DIP, PDIA4, PDK1, PDLIM4, PEA15, PEX11G, PEX6, PHF14, PHLPP2, PIGL, PIGQ, PIGZ, PIMREG, PLAAT1, PLCD4, PLGLB1, PMCH, PMF1-BGLAP, PNMA2, PNPLA4, POLE2, POLR2E, PPID, PPP1R1C, PRC1, PRDM2, PRKACB, PRKAR1A, PRR22, PRTFDC1, PSG2, PSPC1, RABL2A, RAC3, RANBP17, RASGRP2, RBBP5, RBM3, RBM43, RBMS3, RCC1, REEP2, REEP6, REP15, RFC3, RHCE, RIMBP3, RMDN1, RNF112, RPL28, RPP30, RRM2, RSRP1, RTP4, S100A4, SAPCD1, SART1, SCAMP5, SCRN2, SEC61A2, SELPLG, SEMA4F, SERPINB9, SFXN2, SGO1, SHCBP1, SIRAL2, SIRPB2, SIRT7, SLC2A11, SLC37A4, SLC49A3, SLC5A3, SLC7A14, SLCO4A1, SMC1A, SMIM7, SNX8, SPC24, SPC25, SPEF2, SPNS3, SPRYD7, SPTLC1, SSPN, STON1-GTF2A1L, STYXL1, SULT1E1, SUV39H1, SYNGR1, SYNJ2, SYNM, TCF25, TCP10L, TEX261, TFPI, THAP3, THEM4, TICRR, TIMM23B, TIPE3, TLR1, TMBIM4, TMEM129, TMEM164, TMEM237, TMEM255B, TMIGD3, TMTC1, TOP2A, TPM3, TRAIP, TROAP, TTC32, TTK, TXNRD3, UBE2C, UBE2E3, UBE2W, UBE3B, UBFD1, UNK, UPP1, UQCC5, USB1, VASN, VMAC, VWCE, WIPF1, ZCCHC2, ZCCHC7, ZDHHC11, ZGLP1, ZNF497, ZNF511, ZNF530, ZNF677, ZNF778, ZNF789, ZRSR2, ZWINT

Column: pone.0315119.s005.xlsx-Tabelle1-Supporting_Table_2_Primer_references_and_sequences
Genes (12): DDIT3, DNAJB9, EIF4A2, ERN1, HPRT1, HSP90B1, HSPA1A, HSPA1B, HSPA4L, HSPA5, HSPH1, SELE
